Paper: PMC9936314 (part 2 of 7)
Gene lists read by software from the paper's tables and supplementary files (Rummagene). Names were converted to human gene symbols, whatever the organism studied; row order is not kept.

Column: Table_4.xlsx-cluster3-gene_id
Caption: patients ( Figure 3B ). Detail mutation frequency of each gene was provided in **Table S4**  Click here for additional data file
Genes (2294): FLNA, SPNS1, HTR7, PTPRH, MAN2B1, INHBA, LGMN, AKAP1, RPS6KA3, BMP5, SLC12A2, DDRGK1, AMMECR1, GIMAP8, CLPTM1L, CHMP7, IAPP, FLOT1, CRYBB2, YWHAB, HDAC4, PPP1R10, EN1, DPF2, SYTL2, PSMD11, RNASE6, PTK2, MMP3, TXNIP, AIFM2, NCK2, EPB42, COL2A1, ZKSCAN3, STAB1, SEC23A, CNKSR1, PCBP2, MS4A6A, ENOSF1, SLC27A4, NCOR1, RPN2, IGF1R, PIM1, DMPK, TCEA2, SFTPA2, RTKN, ID2, ITGB6, NRG1, CSE1L, DNAJB9, PTGIS, TRIO, IPMK, DNAJA3, MAP3K3, SKP2, GOT1, FAM120A, ZNF253, IL33, MCM9, EP300, CARS1, HOXA13, CDKN2D, MYB, TRPM7, NCF2, BCL3, LRRC2, PLEKHG2, ZNF443, GPLD1, DUOX1, ZFAND6, GPT2, IRF1, PTPRE, CARD9, NRCAM, GML, GSDMA, CCR2, PNPT1, PSEN2, PIK3CA, SST, UNC13B, SHARPIN, ABL1, LTK, ALK, AKT1, BCL11B, ADCYAP1, ERC1, NOX4, VPS35, PPP1R15A, EMP3, ETV3, TRPM6, ERCC5, ATG5, TNC, MED1, MELK, PNMA3, NR5A1, LPIN1, CBX3, SUOX, VAT1, RAPSN, IFNAR2, ZNF32, CRLF1, CSF3R, SIX1, CCAR1, XKR4, HELZ, TFR2, ANP32E, TICAM1, USP53, FH, C1QB, TGFB2, BAK1, ST14, MAP1LC3A, USP27X, UBD, CD160, GDNF, CD1D, MYBL1, CHEK1, PPP1R12C, NOX3, SCAP, CCNB1, GPRASP1, VWCE, TPD52, DOCK2, NHLH2, NGEF, TRIM47, USP9X, CTNNB1, CDC25B, KDR, PIP, MOK, HNRNPF, VAV3, TOPORS, FGF8, RNF157, AMT, SPINT2, WIPI2, PAWR, RFPL1, TACR3, CTTNBP2NL, NLK, ATG13, HTRA2, PTGS2, FBLN1, ERBB2, RAP2A, LRP6, RPS6KA4, IL2RB, GAK, SLC40A1, FHOD1, DHX9, AIM2, KCNE2, GAPDH, LTB, ERCC6, TPX2, FOLH1, APLP1, LGALS12, DICER1, ENTPD1, CLEC10A, LY6E, TSPAN1, ERLIN2, SELENBP1, ENTPD4, DLAT, CASP2, RTN1, TBCB, NCOA4, ORMDL3, NDNF, RB1CC1, CAPG, PRAMEF19, CHIA, SIX3, SLC3A2, DSCAM, UCP2, TLE1, CLEC7A, LMBR1L, LPCAT1, P2RX7, TLR4, CACNB2, MBD1, NRXN3, IFNGR1, KRTAP4-3, IFIT2, TERT, SLFN11, IL10RA, CCNT1, ITGA3, RPL11, XKR6, LRPPRC, ALX4, LATS2, ZNF419, BUB1B, ELMO2, TUBA1A, RAD54B, HIPK3, EPHA7, THSD7A, TMC6, GPAM, KANK1, IL9, RBMS3, FANK1, ARL4C, IFNAR1, NAPEPLD, COPB2, GSTA2, RAB7A, ACTN3, TNRC6B, TAOK2, TSPAN7, MTDH, HK2, SLC2A3, FBN1, QSOX1, PIK3CG, B4GALNT3, LDLRAD3, BCL2L11, MAP3K12, CARM1, PTPRC, FZD5, TNFAIP2, DPP3, POU4F1, PHLDA3, ARAF, PTPRK, SPON1, NFATC4, RPL26, PLSCR1, GRN, DAP, MDM4, AIMP1, NET1, TMBIM4, ADGRG1, MEF2C, PDPK1, GBA1, KTN1, PRSS23, AEBP1, BNIPL, BTG1, EGLN3, ANTXR1, KREMEN1, VAMP7, MDK, RAD54L, HOXD9, RAB24, RNF213, ITPR1, ZFP36L1, FABP3, FBXO3, SMAD1, PAX3, HAMP, GLIPR2, AQP1, CRABP2, SLC75A1, CEACAM5, KIFAP3, CYP1B1, UNG, GINS3, ATN1, SCN5A, SOAT1, ISL1, ALDH8A1, IL13, RYBP, CXCL12, DYRK3, DRD5, ITGAL, KLHL20, HYAL2, SEMA4D, PPM1K, TRIM39, HGS, PIGR, ASMTL, RASA3, ATG9B, NEUROD1, INPP5D, PDPN, P2RX4, PRAMEF11, GZMH, MTR, MIMS1, TESC, PITX3, CTHRC1, PARP2, COL1A2, DNM1L, BIRC3, ANGPT1, DLGAP1, CHI3L1, GSTP1, PSME2, NMT1, CDH5, TIMD4, KIR2DL4, PPP1R9A, TMC8, SMPD2, UCHL5, WDFY2, SLC16A2, CARD6, BMX, CHMP4B, MTHFD1L, HACL2, PEG3, RUNX2, SIRT1, STK26, ADRA1A, FGA, FAN1, CSDE1, CYBRD1, IGFBP1, OXR1, MINK1, CYBB, CFLAR, HCAR2, GRM4, AP1G1, ITGA1, F2R, TAF1C, SRPX, BNIP2, ERBB3, FDFT1, FAM153A, ULK2, BTK, ATP8A2, HIPK2, PSG1, SLC2A6, COL3A1, NOX1, LIPC, ARHGEF17, AASS, SPIN2B, SMARCA1, SOS1, TIMM50, TSPAN18, RBM14, YME1L1, AIDA, PRUNE2, PTPRZ1, NFKB2, MBD2, COL14A1, ERCC2, CCNE2, SERPINF1, VASH2, INPP5E, CUL1, ATP8B2, HLA-B, PRKN, YY1AP1, MOXD1, PHIP, SH3RF3, TRIM22, CYFIP1, METTL1, CDKN1B, ACVR1C, PDCD10, ATOH1, PTGFR, NSMAF, WNK1, PICALM, TFAP2B, GATA3, ADAM8, S100A9, ADAMTS20, GATA2, FASTK, FADS2, SACK1F, CHST11, CACNA1I, PEX3, ARNT2, ATG7, CCL28, MAEL, CARD16, GOLGA4, COL15A1, BMAL2, APP, NOS2, SOS2, AIFM1, NAA35, RAB3GAP1, CRABP1, ALKBH1, PRMT6, CALB1, SPP1, MTOR, KCNIP3, FLT3, HLA-A, TFDP1, DEPTOR, DCN, NRK, PROM1, TPI1, PEBP1, CUX1, HYOU1, PCK1, MYCN, BTRC, ACIN1, XKR9, FBXW7, NEK6, CCT2, S100A8, DDX18, FDXR, NAT8, CALCA, EIF2AK3, TRIM69, COPS5, HMGN5, IL18R1, ITGA4, B2M, CASP6, TOP2A, DUSP9, OMA1, CDH2, C1QA, POLG, PDE6G, AGER, GAS6, GCG, CCNL2, ESR1, UBE2D3, AVEN, ZC3H12A, JAK3, GABBR1, POLR2F, PDIA3, HIF1A, MNDA, PROC, TFPI, ABCC1, NCOA1, PDIA4, CAPN13, AGT, PRAMEF17, BCL2A1, UBE2C, RFFL, TAGLN2, RBM5, DDX3X, HLA-E, RPL13A, IL10RB, DFFA, AMFR, MAGEH1, COL4A2, NTRK1, PRICKLE1, MAPK14, SMAD3, FGD3, IRF8, SHC1, ECI2, CALHM2, ENO1, ANGPTL7, CDC25A, KIF5B, CHMP5, MMP12, PPP3CA, FGB, MFGE8, SF1, SOD2, RRM2, WNT11, MRC1, UNC5C, GGH, DOCK11, STK4, BIRC2, ITPR3, GSS, PIK3CD, GPR65, GM2A, CS, NOTCH1, LRP1, CBL, TF, PLK3, TCL1A, TMEM200A, MICALL2, CASK, KLF4, TCTN3, SOX7, ALDOA, PTPRN2, TRPC6, DLC1, TP73, NR3C1, CDCA7, SDC4, FGFR4, ALOX5, GRID2, GRAMD4, SAMD9, IP6K2, RAB2A, SLC30A10, PRB1, CASP1, LDLRAD4, CARD11, GLI2, AKAP12, NME5, LGALS14, CPE, KIF14, APBB1, TOPBP1, RIPK3, DEGS1, USP6NL, SIX4, BARHL1, WWOX, CMTM7, UBAP2, RET, ADAM10, ARHGEF7, NLRP6, CTLA4, RNF166, MMP11, THEMIS2, ANKRD13C, UBE2V2, GNA13, DIO3, UFL1, IGFBP2, MCM2, CLSPN, TJP2, ALDH1A3, RPS25, HMGB2, PLA2G1B, MGST1, SERPINB13, MAPK8, TYMP, NLE1, ASAH2, RRAGC, NOD2, SFRP1, HRAS, RASSF2, NAA15, PDLIM4, TFAP2D, ADAM12, OBSCN, KIF23, MMP9, ADCY10, ULK1, PRAMEF12, C1R, KANK2, KNG1, LRP2, XKR7, IRAK2, ID3, SOX8, BCAP31, HIPK1, FGD1, NRG2, RTN4, CDK11A, PRKAA1, GABRP, LAMP1, RHOD, SIGLEC5, CENPA, FBXO4, GABRB2, SFPQ, PAX8, IL17RA, BLK, G6PD, SLC2A14, PRAMEF20, RNF216, CNR1, FOXP1, GDF15, ADAMTS1, TNIP2, TRAF5, TP63, HELLS, SSR3, NLRP3, EEF2, LARP4B, MFN2, ERCC3, GPNMB, CREB3L1, TRIL, MAP3K9, CIT, TXNDC12, CCNA2, RABGGTA, BDNF, KLHL24, SMPD1, LAPTM5, SLC46A3, ARK2C, FKBP15, CAPN3, HPN, THOC1, HLA-G, CRH, RGPD4, OPN3, PCDH1, MGAT2, TUBA4A, PNMA5, ACSL1, FOXC2, ALOX15, TXNRD2, JAK2, FOXO3, LATS1, HAND2, KDM1A, GPER1, ITPRIP, SIGLEC9, ZBP1, NCF1, DAB2, SH3RF1, RPL22L1, AVPR1A, PIAS4, AP5Z1, FCAMR, PARVG, CHST15, SLC38A1, CCDC88A, PPP2R2B, MCF2L, P2RX1, ASAP1, HIF3A, HADHB, THOC6, VNN1, ANO6, CHL1, ADH5, TFRC, PPP1CC, CNTFR, USP17L2, RSL1D1, USO1, ARHGEF2, POU4F2, KMT2A, MBD3, ARHGAP25, CANX, KAT6A, AADAC, EIF3L, NEDD4, IDE, CCNH, SHQ1, RPS3, EDAR, AXL, USP4, CX3CR1, PDGFRB, TRAF2, PRAMEF5, GPX1, IKBKE, PDX1, SLC18A2, LAMP3, CLIC1, SERPINE1, RPS19, UNC5D, KRTAP4-5, CTNNA1, EYA3, GTF2B, EIF4E, CYFIP2, SPTLC3, FAM171A1, SQLE, TOMM22, SMC5, TNS4, GNAS, ATG16L1, CCNB1IP1, AR, EML3, TIAM2, PRKCI, RRP8, ATRX, BIRC7, TNFRSF25, ITGB4, TAX1BP1, BMPR2, ZNF783, AMIGO2, AEN, TMEM74, FNIP2, LRRIQ3, ARHGEF11, LRP5, PAX5, PALD1, WRN, C3AR1, ALDH9A1, EYA1, HTR2A, SKIL, DST, SAV1, BCL2, ZNF711, CRHBP, NF1, NR4A2, GZMM, TRIM2, MED13L, HSPA9, BTN3A3, CLEC4A, YWHAG, TMEM214, VEGFC, SLC39A8, ABTB3, SEC22A, FOS, COL4A3, PTEN, GFRA1, FBLN2, HSPD1, GABRE, SYNGR2, WNT16, KITLG, HDAC2, SRPK2, WWC1, SLC12A9, HNRNPK, TPSAB1, CTSH, ESRRG, ANKRD1, PKN1, FNIP1, DCTD, RPTOR, GNAL, PELP1, UNC5B, TNF, DEDD, PSMC6, GATA1, SERPINA1, SCRIB, BMPR1B, RPA1, COL17A1, ARVCF, CD46, ADGRF5, PRMT1, MAP3K14, PHB2, PRF1, ITSN1, THRB, A2M, MSH2, GPS1, PPP2R1A, DRD3, ZNF260, DPM1, BIN1, MADD, NRXN2, VSIG10, DOCK1, LIG4, EPHA1, PPM1F, MSH6, MYRF, TEX11, DNASE1L3, ARHGEF26, NOTCH2, SLC5A11, PAPPA2, NLRP7, PRAME, NAE1, STX4, DDX39A, GRM5, MAGI3, ENDOU, STK40, DPP4, SERPING1, GSTO1, NOC2L, FYN, SNX4, KCNK1, MCF2, TRAF1, ING3, ACER3, USP36, OAZ1, DHTKD1, SIAH2, GNAO1, COQ7, FFAR4, ZFP36, NOS3, TMED3, IRF9, NFATC1, OGT, CSRNP2, ATP2B1, PLAC8, ADGRE5, UMOD, ZFYVE1, EVI2B, KYNU, LONP1, CAPN10, DYNLL1, TSC1, BCL2L13, NAMPT, SNAI2, PSEN1, DBT, CORO7, NISCH, MTNR1B, FANCD2, NCKAP1L, WDR45, HHIP, DRAP1, BEX2, HDAC1, FGFR2, CARD8, CARD14, GRIK5, NOD1, CDC25C, GHSR, PTPN2, DFFB, DOCK8, SREBF1, RAPGEF2, NQO2, ATP6V0A1, SYNGAP1, RAG1, HSP90AA1, ATG2B, TM4SF18, ECE1, CHM, HIP1, DAG1, PDXDC1, FZD3, SULF2, RBM25, C7, SEMA6A, UXT, MYOCD, FMOD, GNAI3, ELL3, QTMAN, CRELD2, TMEM187, PLD3, ACER2, FBXO11, TGFBR1, PKIB, RAB8B, USP47, NKG7, MIA3, TP53, NTF4, NKX3-1, MRPS30, AHI1, BECN1, STK10, THBS2, MAP1S, POLB, LAMP2, USP31, GLI3, EIF4G1, DNASE2, ACTN2, LDLRAP1, ISCA1, ERN2, BCAN, ITGA2, ADGRE2, PRAMEF15, ARMC10, TNFSF9, EGLN2, SCAF11, SRSF6, HSPA1A, PTPN22, EGF, PPARD, DCBLD2, TAOK1, NLRP9, OLFM1, NEURL1, CCDC93, WFS1, TMBIM6, GGA3, OAT, CGB7, PTK2B, SMO, GPRASP3, CYP3A7, CCND3, DUSP6, DEDD2, NLRP1, PPFIA1, PSME3, PACS2, FLCN, SLC35F6, EIF2AK4, CAMKK2, LMNA, DPT, DNMBP, TNFRSF8, PAM, HOXA5, CKS2, APIP, CASP8AP2, KRT14, LTF, PPARGC1A, CDK5RAP3, FOXE3, CD47, VCAN, CELF2, DCC, POSTN, PRKAB1, TJP1, ARHGAP30, PCLO, RRP1B, AMD1, IGFBP3, ATR, FAM3B, SMAD4, CENPF, GCH1, TPRA1, BAZ2A, SOCS2, FBXO5, IMPACT, RTCB, GAD1, RNF168, COL4A5, GSDMC, FMO5, PPP6C, CDK9, SFRP2, TSG101, ERO1A, RGL2, PPP1R18, TRIB3, KEAP1, MAP2K7, BRSK2, KIF1B, PPT1, GFAP, SUPV3L1, IRAK1, RPL28, CDO1, STEAP3, KCND3, PVALB, SPTLC1, SCG2, RBBP6, IHH, LRRFIP2, LHX3, ITGAM, TERF1, TNFRSF9, LHX4, RGCC, HRG, RHOT1, DCDC2, LPL, SP3, CTSC, TAF9B, PRKX, PTCRA, OSGIN1, TPD52L1, SLC16A7, COLEC11, GABPB1, CXCR4, AKAP13, TBK1, RNF130, RUBCN, FNBP1, C1QC, TRDN, IL7R, TRPC5, ADAMTSL4, PLEKHG5, BRAT1, GBP2, CSNK2A2, BHLHE40, GOLPH3, SERPINE2, MSR1, API5, IL1B, MAPK3, KRT13, SFRP4, LIX1, TMTC4, PDK4, IFI16, CLEC5A, PSMD12, SLC1A1, ALDH6A1, CECR2, ANP32B, CRADD, REST, TSPAN31, SHC3, FBL, MAP1LC3B, BBC3, IFNA2, CFB, TBX2, HSP90AB1, DOK3, PDCD6IP, PRKCB, PLA2R1, PRDX1, PLEKHO1, SYK, IFT57, TIA1, SLCO2A1, HCLS1, CDKN2A, PDK2, SHANK2, CCL21, MME, RARG, ADAR, TBC1D9, EPAS1, LOXL2, THBS1, VSNL1, KRT16, PIK3C3, CNN2, MLH1, CHRNA7, CSRNP3, LRRK2, FLT4, NAIP, HMGA2, FASLG, EGR3, GLO1, RUNX3, ELAVL1, XRCC2, B3GAT3, ABCC3, DSTYK, ZNF91, IRF2, ALPK2, TSC2, SP140, ETV6, PTGS1, ZMIZ1, PHKG2, TRAIP, DAPK1, TNFRSF1B, ABR, CTSD, TP53INP2, PTGFRN, MS4A7, CTC1, IL17A, ADA, RHOA, PPP3CC, NCK1, RABEP1, LYN, SCRT2, SCP2, HCK, USP10, ADAM11, BCL6, CKAP5, MALT1, ARHGEF3, CORO1A, INPPL1, DDX42, SLC6A6, BMP4, FOXM1, BLID, MAD2L1, CAST, PDE3A, GSDMB, SORT1, ARHGAP1, MEF2A, APAF1, SAMD9L, PPP1R13B, ACE, SULF1, INHBB, PPARA, ZSWIM2, GNGT1, NR1H4, NNT, BRAF, PLAGL2, CCL2, RASSF5, MICAL1, MAG, MEF2D, PRAMEF6, HINT2, AKT3, ARPC2, PRAMEF7, KALRN, APH1A, WT1, VCP, CHUK, AKR1C2, ARMC8, ENO2, IL3, LRBA, ELMO1, ETS2, LGALS9, G3BP1, RHEB, COASY, CKAP2, PRELP, CFTR, GZMK, GATA4, PPA1, KCNMB1, HIBADH, RASGRF2, RBM6, PAK1, TNFSF14, ELANE, DDC, KRT20, EDA2R, DIS3, SULT1C2, POFUT1, ZBTB16, PAFAH2, OPA1, C3, PRNP, TMEM109, ACTB, MERTK, SPHK2, NR2E1, FTMT, SNAI1, ZNF277, GRIN2A, TFAP2A, ENDOD1, BCL2L1, ITPK1, SLC5A8, ARHGDIB, TADA3, SQSTM1, BUB1, TM2D1, AKT2, ROBO2, MPPED2, CBX4, SOHLH2, CAAP1, ZNF449, PGM2L1, TCHH, ACSF2, CLU, GRB2, BMAL1, SERPINB2, AKNA, ACKR3, PDCD1, DYRK4, ELF4, REL, PIK3R5, CCNF, RXFP2, ATIC, LTA, SPRY2, PALM, GINS2, PTH, ITGA7, ARHGEF1, ZMPSTE24, CASP3, CHAC1, RIN3, ATP2A1, USP28, IL2RA, PIAS1, HSPA13, TKT, ZNF304, FGR, ANGPT4, NLGN4X, VIM, ACSL6, DLD, ARHGEF4, PHLPP1, SLC9A6, HTT, PSMB8, IDO1, CCND1, HEY2, EML4, C5AR1, RIT1, EMC4, CKAP4, TNFSF15, PARP1, PROM2, ST3GAL1, SLC7A5, STAM, PANX1, MECP2, NAIF1, AMBP, STAT3, FBXO21, ROCK1, LDHC, DLG5, IL31RA, OSR1, DDX47, STAT1, MAP2K5, FZD9, GDF6, BAG6, IL6R, TIMP2, WNK3, DDIAS, NEFL, ITGAV, FGD2, KL, RARB, JUND, PXDN, AIFM3, WNT1, ARHGEF12, ALB, CACNA2D3, ITGA6, PHB1, SLC22A23, ITCH, TMEM38B, RND3, MAP3K7, PPM1M, PKHD1, PML, CYP19A1, HIP1R, UBR2, ENPP2, GHR, SLC32A1, PRAMEF14, RB1, KDM2B, TYRO3, ISOC1, ADRA2A, DPF1, F3, NPC1, FAP, PRKRA, WDR35, SLC15A3, CD40, AKAP6, CLIP3, ACTN1, ZNF16, TIAM1, APEX1, ZEB1, ALOX12B, ARPC1B, C1S, FECH, VHL, NFS1, PIK3R1, MYLK, MYO5B, ACVR1, NLRC5, ADAM17, PREX1, FOXO4, GPR61, TLR3, ACSL4, RRP12, TNFSF18, GBP1, ADARB1, MAPK7, APLP2, HMGCR, GATB, TNFRSF18, NES, DUOX2, WIPI1, COL1A1, EBAG9, CTNND1, KMO, SGK1, FCGR2B, AP3B2, SLC6A1, DOK1, ECT2, PLAG1, AURKB, UACA, MTMR14, KRT33B, PDE4DIP, IKBIP, MPO, CTNNBL1, SH3RF2, ELP3, CDC34, PRKCZ, SLIT2, MEGF10, CAPN1, CEP70, ZEB2, LIG3, ALOX12, JAG2, IL15, WNT7A, KPNA1, IGF2R, SIAH1, ZBTB4, EZR, COL5A1, TNFAIP3, DAXX, PRDX3, SLC39A14, SHC4, NUAK1, FMN2, BAG5, NBR1, CD3E, OXSR1, RMDN3, LARP4, RNF152, USP42, PLCG1, CPEB3, BMPR1A, CUL5, OXCT1, APOH, POLR2G, AMPH, MCM4, GATA6, FOXL2, VWF, MGAT1, MRPL4, GDF5, AMBRA1, HOMER3, PRCC, CREBBP, COG6, CPB2, SLAMF8, SP1, PRKACG, PCBP1, SLC46A2, PELI3, FCGR2A, SPARCL1, RPS3A, ZMYND11, AIPL1, MCL1, RFTN1, AGAP2, KLF8, CHIT1, PIDD1, PIK3R4, SLIT3, CUL3, RYR2, NOX5, SNCA, PLEKHO2, SKIC8, USP1, HSP90B1, FGF10, LCP2, PRAMEF1, PAK2, LILRB1, MLKL, NTSR1, GCLC, POU3F3, GJA1, DPEP1, TNFRSF19, TREM2, PRKD1, C4A, ITIH2, SVEP1, PDE1B, RASSF7, SNCB, SLC2A2, APOB, NGF, PARP14, PAK3, VAMP3, EYA4, ZNF507, SH3KBP1, CD44, PRDM9, DCLK1, MAP3K5, UBE4B, STYXL1, SCD, KRT83, PSMD10, GRIK2, ERICH3, DNAJC10, ZNF622, PALB2, DDR2, ANKRD11, AXIN1, PRDM11, NNMT, ADCY1, IL4I1, WDFY3, SLFN5, PAIP1, CLK2, PRDM2, FEM1B, NEBL, XIAP, IL19, LEF1, RNF34, PARP12, RNF125, MAGED1, PCID2, PLAGL1, CXCL1, APC, SLC4A1, POLR2A, NAF1, MPP3, GPD2, GBP5, DSC2, CXCL10, TMEM117, ZNF420, SLC11A2, ZNF440, ITPKB, ARHGEF5, PSAT1, WFDC2, FRZB, GABRA2, SLTM, GFRAL, ATG4C, CRKL, STK17B, TOX3, LASP1, FMO1, ARHGAP10, CSNK2A1, ELK1, HAS2, ARHGEF18, SLC6A3, TNFRSF21, MET, BIRC6, PRKCD, DCT, CHEK2, VAV2, DRAM1, RTN3, ADIPOR2, TFPT, PRKD2, ARHGEF6, ATM, N4BP1, CPEB4, GNG2, MYC, CCNA1, NCSTN, GRK5, EGR1, TBC1D2B, SAP30BP, NKX3-2, MAP1LC3C, EEF1E1, NLRP2, RFK, WNT10B, ZFP69B, FSTL1, CAMK2A, HSD17B4, RNF41, ESPL1, CACNA1D, MYO18A, ANXA3, MORF4L1, ACVR1B, FBXO10, MTCH2, HSPA5, HLA-DQB1, DSG2, SEMA5A, HGFAC, FGFR1, PRLR, PDCL3, CAB39, IL1A, KCNMA1, MYH9, URI1, IFIT3, PGAM5, AGPAT1, SYP, PTGER3, CHD8, COL8A2, UVRAG, ASMT, CLC, STRADB, SPATA2, GAS2, HINT1, ARHGEF9, CASP5, PAK6, DDX20, EEF1A2, BRCA2, PRKCG, BLOC1S2, PNMA2, NPY2R, DNMT1, IL3RA, FASTKD2, ACSL3, ADAMTS3, NUDT2, PRKACA, UBE2O, UAP1, VLDLR, ACTN4, POLRMT, MYOF, TBC1D24, RPL18, GAA, DTX3L, IL16, LACC1, FOXG1, ABCA5, CD70, MYO1F, CD40LG, AGPAT3, CIDEC, MMP10, CDH11, DUSP5, PIK3R3, ATF4, RIT2, GGT5, BACH1, PRKCH, IKBKB, DNMT3A, TSLP, VTCN1, NR1H3, MFF, DBH, CDH6, IFITM1, TLR2, ARSB, VCAM1, PDGFC, BRD4, NLRC4, SYCP2, EGFR, CAMK2D, CLDN8, MAP4K4, FMO4, ACO1, ATP7A, DRAM2, ZNF385B, GHRHR, MBTPS2, TIE1, MPEG1, GRID1, PBX1, SCN2A, LDHA, ZDHHC16, PRAMEF2, RAF1, PRAMEF10, NFKB1, PCYT2, PAK4, ERN1, HSPA2, MAP2K4, SLK, BMP7, IL2, SMC6, PLK1, NT5E, FEZ2, SIN3A, VAV1, SERPINB9, TANK, MMP7, RPN1, KRT25, YWHAE, MTCL1, POU3F4, NUGGC, PLCL1, RETN, NTF3, RGS10, ANXA2, IKZF1, SGCB, PDE1A, SLC25A36, MAEA, GABRA5, RBM17, HAX1, RASA1, CX3CL1, PCSK6, SERPINB6, PTPN1, ANTXR2, BAP1, LRP8, ARL6IP1, FN1, DYNLT3, EDNRB, CASR, PCSK9, SON, FTH1, CDK4, BMP1, DIDO1, CCNE1, ZMAT3, SP100, ARFGEF3, MARK3, APPBP2, NFE2L2, HPGD, RXRB, ZBTB7A, TRAF3, STK11, ATP1B3, STMN1, TGFB1, PPARG, NDRG1, CRIPTO, CTSG, RIGI, AZU1, MAZ, HS1BP3, KPNB1, CALU, PTGER4, LCK, GSDMD, MVP, NRP2, PCK2, PATL1, IVNS1ABP, TPP1, HPCA, SSTR3, PLA2G6, NCKAP1, PPP2CB, BRMS1, PAX2, BACE1, TIPE3, SLC1A3, PDGFRL, PIH1D1, FHL1, PRKCQ, ASIC2, ZYX, SPON2, CSF1R, GADD45G, CD5L, NANOS3, ALOX15B, PPP3R2, JUN, SCIN, KCNB1, PLIN2, RBL2, TMEM123, CDK5R1, LUM, SGMS1, FXYD5, GZMA, KRAS, TFCP2L1, RAMP2, ITGB2, CD248, PRKDC, ITGB5, HNRNPD, ACACA, RABGGTB, TREX1, SYMPK, MSN, PDCD5, HTR2B, PRKAA2, AUTS2, LCMT1, SIRT2, STAT5B, CLDN10, MTA1, NPY5R, STIL, PIM2, EYA2, DKK1, STS, DNAJC3, ITGB8, IFNG, EPS8L1, CIAPIN1, CSF2RB, NBN, HDAC3, SLC25A16, GBE1, HERPUD1, PCDHA9, LYSMD2, SEMA3A, CYLD, TBXAS1, FRMD3, PYGL, CSNK1A1, SEC63, ATG9A, TPR, GORAB, HSPA8, AKR1C1, PGD, TMIGD1, WNT4, CA9, HCCS, ARHGAP5, ZNF529, CFDP1, PTPN18, ZNF268, ST8SIA4, HCST, MYBL2, KRT8, HS6ST1, FHL2, TBX3, MCAM, ABI3BP, FIGNL1, RIN2, TP53BP2, CYB5R5, PHF3, MNAT1, ZNF629, GYS1, HGF, RIPK1, PINK1, ARNT, ITGA5, HSF2, SKAP1, IL6ST, IGFBP5, TYMS, ACSS2, PAX7, ATG2A, CTTN, C3orf38, ARF6, DPP8, SEMA7A, FSCN1, RBL1, EHBP1L1, KIF11, PCSK5, BARD1, COG2, DNM2, HNF4A, EEF2K, FXR1, ALOXE3, MTO1, IREB2, VOPP1, HDAC6, EPB41L3, SERPINH1, CHPF2, UBC, STXBP1, RPS6KA2, CNN1, PKN2, CREB1, MDM2, VIP, PPP1R13L, KRTAP4-9, DDX17, ADCY7, CD36, PTCH1, EIF2AK1, ERBB4, ADORA1, UNC5A, EIF2AK2, PLIN4, CA4, HSF1, TGM2, MITF, NKX2-5, COL27A1, CD38, FAIM2, ICAM1, HSD17B11, BCKDHB, ROPN1L, RBM10, BCLAF1, GALNT2, STK38, PRKCA, KIF20B, FAF1, INPP1, NTRK2, NGB, KLF11, LY75, FBN2, VDAC2, MAPK1, EFNA4, HNRNPH1, COL6A3, SETX, MAPKAPK5, EVI2A, NRG3, SAFB, TFAP2C, NFIX, PDCD7, HMOX1, CEBPG, PHLDA1, CAPN2, MECOM, P4HB, SGPL1, AGO4, TAPBP, CARD18, PSG2, EPHA2, HTRA1, ATL3, GNB4, DLL1, PIK3CB, APBB1IP, BRCA1, HNRNPC, CLASP2, GIMAP2, TFDP2, SAMHD1, DHRS2, BNIP1, AATF, VIL1, CADM1, CASP9, MAP4, MAP2K6, AHCYL1, TRAF7, GNS, CHRNA3, ADH6, THRA, AKR1B1, FOXC1, SEL1L3, PRAMEF4, CD5, CDK1, CAT, CDH3, MIOS, TH
